Paper: PMC3997429
Gene lists read by software from the paper's tables and supplementary files (Rummagene). Names were converted to human gene symbols, whatever the organism studied; row order is not kept.

Column: pone.0094612.s003.pdf-0-Genes
Caption: real-time PCR analysis was performed in triplicates with 2 µl of the cDNA, primers (**Table S2**)  Primers used for qPCR analyses.(PDF)  Click here for additional data file
Genes (12): APOD ELP1 KLK6 MAG MAL MBP NKX6-2 OPALIN PLP1 PPP1R14A SST TTYH2
